Source: Rummagene, which extracts columns of genes from supplementary tables. Genes are given as human symbols even where the study used another organism, and not in the table's order.

Genes (9): FMC1, LYRM1, LYRM2, LYRM4, LYRM7, LYRM9, NDUFB9, SDHAF1, SDHAF3
Column: biology-04-00133.nxml--LYRM
Caption: polypeptide into mitochondria, the protein domains are cleaved, resulting in matured individual proteins. Nevertheless, **Table 2**  Selection of LYRMs in domain organization with other proteins. Please note that all proteins are unreviewed, predicted proteins of the UniProt database analyzed by the Pfam data baseLYRM1LYRM2LYRM3LYRM4LYRM7LYRM8LYRM9ACN9FMC1

Paper: PMC4381221
